Paper: PMC11284280
Gene lists read by software from the paper's tables and supplementary files (Rummagene). Names were converted to human gene symbols, whatever the organism studied; row order is not kept.

Column: JEM_20240656_TableS1.docx-0-Anti-Arid5a_IL-17_vs_anti-Arid5a_unstimulated
Genes (283): ACOX1, ACTG2, ACTL6A, ACTL7B, ADARB2, ADGRD1, ADGRV1, ADRA1A, ADRA1D, ADRA2B, ADRB3, AFG2A, AGFG1, AGTPBP1, AKT3, ALDOA, AMD1, AMFR, ANXA7, AP2B1, ATP1A2, ATP5IF1, ATP6V1G1, ATP6V1H, AXL, BRINP2, C14orf132, C18orf32, C3AR1, C4orf54, C9orf152, CALCOCO2, CASR, CBFA2T3, CBLN1, CBX5, CCT2, CD274, CD9, CDC42BPG, CDH23, CDK5RAP3, CEBPD, CFAP251, CFDP1, CHRM3, CHRNA1, CHST1, CMYA5, CNTN2, COL6A3, COP1, CORO1C, COX17, COX6C, CPSF6, CREB3L1, CSNK1A1, CUL5, DDR2, DENND2C, DLGAP2, DUSP5, EEF1G, EIF3L, EIF5B, ENC1, ERBB4, EREG, FAIM2, FAT2, FAT3, FCHO2, FGD5, FMN2, FNDC3B, FOXI2, FRMD6, FSTL1, GAD2, GDI2, GIMAP5, GNAI3, GOLPH3, GOLT1B, GPATCH4, GPR55, GPR83, GRIK3, GRIN2B, GRM4, GRM6, H1-2, H1-3, H1-4, H2AC20, H3-7, H4C4, HCCS, HIPK3, HIVEP3, HLF, HMGB2, HMGCR, HRK, HRNR, HTR1A, HYDIN, IFT172, IGFN1, IL33R, ITGA11, JCAD, JHY, JPH2, KARS1, KCNA1, KCNB1, KCNG1, KCNG4, KCNJ6, KCNK9, KCNT1, KDM5A, KDM7A, KHDRBS1, KIAA1549L, KPNA4, KY, LAS1L, LHCGR, LMNA, LRPPRC, LRRC4C, LRRC58, LRRFIP2, MAP3K19, MAPK1, MAPKAPK2, MAT2A, MCL1, MND1, MOB1A, MPIG6B, MRTO4, NAA25, NABP1, NF2, NFASC, NFATC3, NFKBIZ, NOMO3, NOP2, NPFFR1, NRXN3, NUPR1, NUS1, OAS2, OLA1, ONECUT3, OSTC, PAPOLA, PAQR9, PCDH12, PCDH8, PCDHAC2, PCDHB5, PCDHGA2, PCLO, PCSK2, PDE3A, PDLIM5, PDZD2, PDZD7, PDZRN4, PLAA, PMEPA1, PNN, PNRC1, POLR3D, PON3, PPID, PPP1R3C, PPP3R1, PRDM1, PRRG3, PRRX1, PSME1, PSME4, PSMG4, PTPRO, PWP2, RANBP6, RAP2B, RARS1, RBM20, RDH10, RNF10, RNF144B, RNF150, RPL13, RPL7, RPS12, RSRC2, RWDD4, S100A13, SACK1G, SAMM50, SAT1, SCN10A, SCN4A, SDC4, SERPINA3, SHISA6, SHISA7, SLC1A2, SLC20A1, SLC22A8, SLC25A27, SLC38A1, SLC39A14, SLC5A8, SLC6A11, SLC7A1, SLC7A14, SLC9A3, SLTM, SMC6, SPOPL, SQLE, SQSTM1, SRA1, SSR4, STEAP4, SYN2, SYN3, SYT12, TAF1L, TEX10, THAP12, THBD, TIMM17A, TIMP3, TJP1, TLX1, TMED7, TMEM132C, TMEM132E, TMEM267, TMOD2, TNFAIP2, TNFSF14, TNKS2, TOMM6, TOX2, TRIM41, TSHZ2, TSPOAP1, TTYH2, TUBA4A, TXNDC5, UBA6, UBE2C, UBE3A, UGT1A1, USO1, USP22, VGLL3, VKORC1L1, VMP1, WDR35, WDR77, WSB2, YBX3, YES1, ZBTB16, ZNF207, ZNF397, ZNF831, ZNG1E, ZRANB1, ZSWIM5, ZUP1

Column: JEM_20240656_TableS1.docx-0-Anti-Arid5a_IL-17_vs_IgG_IL-17
Genes (18): BOLA3, C14orf132, CACYBP, CALCOCO2, CDC42BPG, CDK5RAP3, COX7B, DUT, HBS1L, KIAA1549L, MAPKAPK2, NAB1, RALA, RPL26, RPL35, RPS7, TMEM132C, TMEM132E
